Paper: PMC5935237
Source: Rummagene, which extracts columns of genes from supplementary tables. Genes are given as human symbols even where the study used another organism, and not in the table's order.

Column: emss-76542.pdf-1-Nearest_Gene; emss-76542.nxml--Unnamed_5
Caption: clustering around 123 distinct autosomal genomic SNPs and one X-chromosomal locus (Figure 1, Supplementary **Table 2**)  A selection of genes newly associated with hair color.The selection was based on the strength of their effect, which is defined as the standardized linear regression coefficient. Results are given for the UK Biobank, 23andMe, their meta-analysis as well as the meta-analysis results from the VisiGen Consortium. These results were generated linear models and effect sizes (Beta) are given in SD units. The A, C, T and G under the “Reference Allele field” denote the nucleotide of the allele for which the effect size and allele frequencies are reported. Frequencies are given for the reference allele and are the average of observed frequencies in the 23andMe and UK Biobank. Associations with p-values of less than 10-100 are reported as “p<10-100”Nearest GeneSLC45A1DSTYKFOSL2LHX2EDNRBSHC4KRT31BCAS1
Genes (8): BCAS1, DSTYK, EDNRB, FOSL2, KRT31, LHX2, SHC4, SLC45A1
